Paper: PMC5502429
Source: Rummagene, which extracts columns of genes from supplementary tables. Genes are given as human symbols even where the study used another organism, and not in the table's order.

Column: JEM_20161759_TableS2.xlsx-suptable2-Unnamed_14
Caption: Table S2 (Excel file)
Genes (17): ANO2, C1QTNF1, GNAS, HECW1, IFIH1, KIR3DL1, LILRA1, LONP1, ODF1, OR4X1, PKHD1, PPP1R21, PRB3, PRDM9, SEC24B, STAU1, ZDHHC19
